Paper: PMC7336202 (part 1 of 2)
Gene lists read by software from the paper's tables and supplementary files (Rummagene). Names were converted to human gene symbols, whatever the organism studied; row order is not kept.

Column: 7283581.f1.xlsx-Suppl1-Supplemental_File_1_Complete_lists_of_DEGs_Foldchange_1_5_in_glomerular_and_tubulointerstitial_compartments_between_DN_versus_healthy_controls_MN_or_MCD
Caption: Supplementary File 1: Complete lists of DEGs (Fold change >1.5) in glomerular and tubulointerstitial compartments between DN versus healthy controls, MN or MCD. Supplementary File 2: GO annotation for upregulated DEGs in glomeruli and tubulointerstitial compartments, and downregulated DEGs in tubulointerstitium. Supplementary File 3: GO annotation of biological process for upregulated glomerular and tubulointerstitial DEGs enriched in extracellular vesicles  Click here for additional data file
Genes (557): SH2D1A ITIH3 HPSE CCR2 PLAUR SCG5 IGSF6 C4A MAL ELN GOLIM4 NEFL UPP1 TES GALNT3 STK26 COL6A3 LOX ARHGAP19 MALL THSD7A PIP5K1B PCMTD2 PXDN NUCB1 SLCO2B1 TBC1D16 RTN1 NLK ARHGEF26 TLR1 QSOX1 PTPRC PLA2G7 COL6A1 SYK DENND2D FCGR2A MMP2 ADD3 RAP1GAP2 RAC2 CKLF ISLR SV2B RUBCNL CA4 CLU ELF3 ADAMTS3 PLAU CSTA CPA3 EPB41L5 DZIP1 F13A1 XPNPEP1 STAB1 CA2 IL1RN COL16A1 MME SOX9 LAPTM5 COL5A1 HPGD ABCC3 NTRK3 CXCL1 CD53 TARP TXNIP CITED2 TNFSF10 RPL38 SLC26A4 RDX GTF2A2 JAG1 AOC3 SACS MICAL1 COL11A1 RUNX3 FAM110B SERPINE2 PIK3CD ITGA4 RIDA FBLN1 SLC7A8 TAF1D ABCA3 FBN2 TNC YES1 FBXO9 CCR5 TMEM255A SEL1L3 WFDC2 LCP2 TTC39A PHACTR4 CKMT1A SLC35F2 PCM1 HLA-DQB1 CPE GNA15 DOCK2 PLA2G4A AIF1 PDXK PDE1A NMU SYNE2 RAP2B STS VAV1 LUM TRIL SLC14A1 CHI3L1 ADGRG2 MAP4K4 NLGN4X COL21A1 TACSTD2 LPAR1 CCL5 ADRB2 CH25H PID1 COL1A2 RAB14 PFKFB3 VEGFD PLEK ECPAS WWP1 C1QA FYN GLRB TRAF3IP3 SELPLG LAT2 GPC1 SLC7A11 TNNT2 DACH1 SSR4 HS3ST2 TGM2 COL3A1 SBSPON HOPX ALOX5 BST1 CD2 MUC1 DDX3X LEF1 ADCY7 PSMD6 PRELP RAB32 CD300A AEBP1 LTF ENO2 EPS8 SPON1 ST3GAL5 CFB KLK7 ECT2 PAPPA2 CX3CR1 ITGB2 EZR CD86 CST6 HEPH SCARB2 NIBAN1 DPP6 CCL21 BDKRB2 FGF9 SERPINA3 EDNRB CHST7 CCL2 EMP1 ADH1B ITGA7 MAPK13 GPR18 PLCE1 CDCP1 MRC1 BID STK17A TBC1D4 NID2 COL8A2 CSF1R BHLHE41 VASH1 CD3D COL1A1 DHCR24 FBXO17 FCER1G LMCD1 VWF PTN P2RY14 MEST IL33 MICALL2 TFPI CSPG4 IFITM1 HDAC9 CD209 CCL19 CHST15 GLIPR1 NCF4 PRKCB CFH NEDD4L ANKRD12 COL8A1 RASSF2 GLS IGFBP3 HAO2 VEGFC ARL4C CTSS LAIR1 STAT4 CD163 FBXO21 TGFBR3 CTNNBIP1 CDKN2A CAV1 ACTN1 OGFOD3 ANO1 GULP1 CIITA CD44 ADAMTSL3 LDLRAD4 KRT7 BICC1 GGCX TNFRSF1B ITPR3 PMP22 DOK5 MMP7 RGS5 SOX4 TUBB2B LYPD1 TPPP3 KRT23 C1QB NCF1 CR1 NEBL RPL37A SVEP1 CCL8 BTG3 SET TENM4 COMP IGFBP6 TUBA4A IGK EMCN PTGS2 CEMIP ADA TMEM158 SOD3 MARCKS UCP2 SSUH2 RPL12 CERS6 GATM EEF1D CLEC4A COL15A1 SCO2 RCHY1 CACNA2D3 TPSAB1 CELF2 FN1 LMOD1 TDO2 NCF2 SMAD4 CD302 RAB11FIP2 BGN P2RY13 PHLDA2 SMARCD3 CFD RASGRP1 RET GGT5 VSIG4 EPHB2 RETREG1 LAMC2 FOXE1 CACNB2 CRIP1 PDE4DIP SFRP1 KDELR3 COL4A3 ELOVL6 KRT19 B3GALT2 ADCY1 ERBIN FOLR2 MS4A4A CYTL1 LILRB2 PLXDC1 MSR1 FBN1 CYTH4 LRRC2 ADGRG1 C3 KPNA2 TLR7 LPL H2AZ2 SEMA4C CD248 VEGFA STK10 HPGDS ITGB3 FBXO3 TSC22D3 CCR1 FAP ALDH1A3 TNFAIP8 HGF LIF HLA-DPA1 MYO1F CLIC5 MNDA DACT1 SEL1L PLPP2 JUP LAMC3 TYROBP BMP7 PDGFRA AGR2 DENND2A MYH11 PLN SEMA5A SERPINF1 MYOZ1 LYZ CP MCAM ALDOB P2RX5 CXCL8 COL13A1 JCHAIN FCGR1A SPON2 NPHS1 PPIC FCER1A PER3 PTGER2 IFI16 AHNAK2 TMPRSS4 CLEC5A COL14A1 ADAM12 COL5A2 MAN2B1 SMARCA2 PTX3 LOXL2 C7 USP46 CDKN2C CD48 GK CCND2 DCLK1 KCNJ8 NEFM TGFB2 ADRA2A MPDZ RARRES1 GZMK HPS5 TPD52L1 LY96 ATP6V0E1 RNASE6 WWC1 PSIP1 LYVE1 PCSK5 HS3ST1 ACTR2 BZW2 GZMA WNT2B THBS2 HPCAL4 APOC1 OLFML3 TM6SF1 DYRK2 POLR1C SYT11 IGH OLFML2B ADAP2 DNM1 EVI2A CD28 ZBED2 S100A2 FMO3 MCTP1 CCL18 PLEKHO2 CPVL IL10RA MFAP4 CD36 RGS4 CTSV CALHM2 PYCARD NNMT CD52 CDH6 RNF13 MLLT11 PRR5L UBE3B MID1 TNNI1 CA10 TPM1 FCGR2B IRF8 CYBB ACKR1 GABRP PRKCI GALNT1 EDNRA PCOLCE CRLF1 PTPRE INHBA CD247 SOD2 GAS7 FRY RPS10 CDH3 BLNK LAMA4 LCK MOXD1 CRTAC1 FMOD ARHGAP6 SASH3 CYRIA MS4A6A PPP1R1A TMSB15A SPARCL1 SGK1 LY86 TLR5 CAV2 LYN LTBP2 EVI2B PLEKHF2 CXCL6 IGFBP5 ITGAM ETV5 MPZL2 MAP3K7CL TPSB2 BEAN1 TLE3 CD24 PDLIM4 ITGB1BP1 DIRAS2 THBD VCAN TLL2 ITIH2 HRH1 ABCA8 PPL ZNF91 ABLIM1 ENTPD1 TMEM132A PKP4 DAZAP1 FILIP1L SFRP4 H4C11 L1CAM PUS7 ARHGAP26 SLPI ENPEP PRF1 TSPAN4 INPP5D PLVAP DKK3

Column: 7283581.f1.xlsx-Suppl1-Unnamed_6
Genes (568): GCDH ALDOB TFEC GZMA LYN IL4R THY1 GDPD3 SOX9 ACAD8 OGG1 FMO1 MEST ABAT GLS CCL19 SOWAHC ADGRG1 PLP2 ACKR1 DIP2C CD86 RMND1 MMP7 CDH6 PIGR ACTN1 PCOLCE2 MTTP ADAMTSL3 MAOA POU2AF1 KNG1 SFXN1 MYOF MT1X LTB CLIC5 IDH1 BASP1 SLC34A2 CAPN6 ADAMTS1 MYCN CD48 FOLR2 PHLDA2 BHMT2 FHL2 TGFBR3 QDPR EHHADH VSIG4 REG1A CRIP1 CAPN3 TGFBI TNFAIP8 FSTL1 CD302 DPYS ALDH1L1 KLK1 EPB41L3 TNFAIP2 CHODL LY75 LIME1 HPGD GPD1 LHFPL6 G0S2 RIDA SLC22A4 ACADL ADD3 HSD17B14 CFD SEL1L3 SPON2 MCUB CTSV HLA-DMA MCAM CUBN FCER1A GPC3 LOXL1 SFN LPA NFIB PNP ISOC2 GGH GRPEL1 CLEC7A ASPA GLIPR1 SLC22A6 FLI1 FCGR2B C1S IFITM3 ALDH8A1 CTSZ CLIC4 JUN MNDA TAC1 RRAS ASS1 TNFRSF17 RCN1 BPHL ALB CRYM CDH3 ADH5 SLC2A5 GK3 TPSB2 ACOX2 AUTS2 PLK2 GALK1 NXN ARL4C PLD1 HRG PTH1R CD44 ICAM1 ADH6 COL4A2 CLU ITM2A IFITM2 TNC DHTKD1 ERBB3 CASP1 HPD DEFA1 TNMD MPDZ PC COL15A1 RGN CXCL6 ACADSB PYROXD1 ALAD CFH IFITM1 OSBPL8 NPR3 IGK BHMT SLC34A1 KDELR3 MME DKK3 STAU1 SLC17A5 PYCARD TM4SF1 FBXO21 CCL5 TYROBP SELL MS4A4A GHR TSPAN8 UCP2 DNMT3L CD163 CYP27B1 DPP4 HAO2 COL1A2 PRKX PFKFB3 CSTA ITGB3 LST1 TGM2 GATM HRH1 DAO CD52 EEF1AKMT3 ZGPAT HADH IQGAP2 HS3ST1 LRRC19 HLA-DPA1 LY96 ITGB2 C3 MGAM ZNF91 KMO BCKDHB ALOX5 PBLD CYP4F3 SELP PPP1R16B PDLIM1 APOM PLPP2 A2M PVALB FCER1G ALDH1B1 RGS5 KLRB1 GCLC CD53 CALM1 MCCC1 FBP1 POSTN S100A11 ACAA1 TMSB10 SLC35D1 GAS2 HLA-DPB1 EVI2A CRIP2 DMXL1 EPHX2 DIO1 SH3GL2 ABCC6 NNMT QPCT TPBG NPL SLC13A3 SLC12A3 AHNAK SLC7A9 CALML3 PCK2 TFPI2 STAB1 SLCO3A1 TPSAB1 NPHS2 PLEK KRT19 SERPINA3 PTGER1 ADA2 GIPC2 CLEC10A KHK IFI16 DOK5 ABCC3 LYZ S100A2 ANXA3 SLC16A5 GNA11 AK2 PNMA8A GRHPR ABHD14A-ACY1 SLC25A36 CD2 ALDH6A1 RALYL CPE ACSM2A SLC47A1 CYB5A DNAJC16 IGH PCBP2 LAPTM4B CD247 MS4A6A CCND2 A1CF PSAT1 SLCO2A1 PECR GLUD2 CLDN4 PMP22 TPM1 C1QB S100A13 TLE1 RAB29 S100A8 DNPH1 ABHD6 DNAJC12 PTGER3 ACSL4 RAB11FIP3 PRKCH CCR2 CYP3A7-CYP3A51P FN1 CST6 VIM CYP4A11 SMPDL3A EMP1 SLC10A2 TRPM3 FCN1 BNIP3 SLC6A13 NPY1R KL LTF ITM2C MICAL2 TDP2 PRNP IGLL5 SERPINA6 APOE TST FOLH1 RAC2 ACE2 AOC1 CTH MSH3 SFRP1 SLC27A2 SLPI CYBB PECAM1 VCAN NQO2 KRT7 GZMK TTC38 TMPRSS2 GCHFR LGALS2 NOX4 ECI2 AGXT CES2 NCF2 MAT2A TES MUC1 HIBCH APOH IL27RA ENTPD5 FUZ TESC CD3D COLEC11 UPP1 MTARC2 ANK2 CLC G6PC1 TBC1D16 WFDC2 RGCC PCBD1 HGF CD1C HOPX PSMB9 GSTM4 DHRS4 TM4SF5 DDX10 LUM LCN2 EGF SLC2A2 ACSF2 NIBAN1 NLGN4X MARCKS EMP3 HCLS1 VOPP1 ALDH7A1 ASB9 COL3A1 CFB CYP3A7 PDZK1IP1 AZGP1 SLC37A4 FAH LPL CYP3A4 PGPEP1 EBP SLC22A11 PLEKHB2 CORO1A SORD ANXA1 TUBB6 AGR2 CPA3 DDC SRPX IL10RA NET1 DPEP1 QPRT CALML4 EAF2 ST6GAL1 CCL2 S100A9 PXDN HSDL2 MRC1 PAPPA2 SLC4A4 LY86 MACROD1 LCK EFEMP1 MYC IGFBP6 CHST15 DCXR CYP1B1 TKFC NIPSNAP1 TACSTD2 ISG20 CD69 CRYAA ELF3 MARCKSL1 PDZK1 GBA3 MAPT P4HA2 MAF HAGH FUT6 PRLR ADM UPB1 RARRES1 CP PLAC8 ACO1 MMD THBD GLUD1 GPHRA C1RL PTPRC PAH FHL1 RNF186 SLC5A12 ALDH4A1 SLC25A11 SLC7A7 ICAM2 XPNPEP2 ANGPTL3 PRODH2 FCGR3A ACSM3 JCHAIN BST1 CD93 FMO5 MOXD1 CRYL1 MCUR1 GCH1 VEGFA FXYD5 SLIT2 ABCC1 HLA-DQB1 COL1A1 PLG TIAM1 SAMSN1 COL6A3 PLPPR1 ITPR3 LAPTM5 AKR7A3 FKBP11 SERPING1 UGT1A1 GK GPR137B KCNJ8 PROM1 LAMC2 SPON1 LANCL2 AGMAT CTSS ALDH3A2 ACOT7 FABP1 RNASE6 PEPD PLIN2 ENG EVI2B GPHN PNPLA3 SULT1C2 NPDC1 DAB2 CCL21 ITGAM APOBEC3G CSF2RB ACOT13 SUGCT CXCL1 TMPRSS4 GLYAT MAOB GSTA1 NQO1 TREH WT1 YME1L1 PCYOX1 ELK3 RASSF2 KYNU HDHD3 CXCL8 PLCB4 VWF FGF1 PHYH CX3CR1 GALNT3 TIMP1 ARG2 THBS2 AFM SELENBP1 AK4 RUNX1 PIPOX TRIM22 COL4A1 ITGB6 ACSL1 NDNF

Column: 7283581.f1.xlsx-Suppl1-Unnamed_11
Genes (366): SGPP1 HBA1 SLCO3A1 PC FHL5 FUT1 AK1 PSTPIP2 PGF SMCO4 MYRIP TP53I3 SLC27A3 CYP17A1 CRTAM HSPG2 HBB TLE2 ALDH1L1 RSU1 MT1X CHMP4A TP53 FRZB USP11 FCN1 SCARA3 OLAH HLA-DMB KCTD14 TSPO CAPZA1 UPB1 ACE2 MEF2A CCL4 SPRY1 GUCY1A1 GLDC COL7A1 PLCG1 CYP4F2 SSPN P3H4 GPRC5A MTHFD2 CYP4A11 IRF1 SEMA3C FTCD CALB1 GMFG KCNAB1 HTR2B CHRDL1 TNS2 PROS1 POSTN CEBPD TNFRSF21 CADM1 KCNJ2 FYB1 TMEM45A NDC80 ZNF189 CDHR5 ID4 HIPK3 CXCL14 EPHX1 CR2 ETV1 MICOS10-NBL1 GNLY TM4SF1 HK3 MN1 EMP3 BTK SLC7A9 A2M ARG2 PDK2 GSTA3 SERPINH1 NBL1 SLC6A13 TRIM9 DOCK10 SLCO4C1 FLI1 JPT1 HOXD11 SLC22A8 ITM2C SERPINA6 ESRRG MARCO PTPN13 SEC24D LMNB1 MFAP2 CALML3 POPDC2 NBEAL1 SULT1C2 MMD ABCC10 AKR7A3 NOC3L BUB1B RHOBTB2 ARC AVEN CAPG GPSM2 RYR3 LXN CSTB NKG7 SOX18 APOBEC3A CYP2B6 GPD1L KLK1 GNAI1 DAB2 ORC5 RASL12 LILRA1 GLYAT H2AJ SLC12A3 PIPOX HLX ZFP36 TACC3 CACNA1C SLC17A5 TIPARP KLRC4-KLRK1 SOX17 G6PC1 BAX PON1 FZD5 S100A3 GYG2 EHHADH CXCR4 FADS3 PELI2 SLC4A4 IRAK3 LYL1 CCDC69 ESM1 FBLN2 HPN FOS SALL1 SPTB PDGFRL SLC22A11 PBK ASAH1 HMGCS2 AGXT MTARC2 INPP5F FOSB KAT7 PRKAR2B CCNB1 WFDC1 MFNG A1CF SLC1A1 AURKA SIK1 MT1G CCDC85B JUNB ANOS1 BHMT JAM2 RBP1 C2 VWA5A SEPTIN4 APOH ETNK2 FANCI KHK RASL11B SETMAR PPIB WNT5B UGT2B28 SPATS2 SMAGP MEIS2 HSPBAP1 CYP4F3 MMP28 CTH ARAP3 CACNB3 SLC12A6 DAO ADAM10 SIL1 TLCD3A ALDH8A1 S100A13 SERP1 CYP3A7 PTGDS TRIM38 PDZK1IP1 ENO3 SLC2A2 SLC19A2 NOTCH2 TYMP NR4A3 PPP1R3C CEMIP2 BCL11B SLC17A1 NOX4 APOM NME1-NME2 PTPN6 RHCG CENPU ANKRD2 AOC1 FBP1 ENAH ANGPT2 XPNPEP2 MSX1 SDF2L1 FABP5 CYP3A4 APPBP2 KL TEAD4 FZD7 CYP24A1 MFGE8 RPL13 RNF186 PEPD OLFML1 GSK3B AGMAT UBFD1 MSC PRODH2 NMI SLC7A7 ABCC6 FAR2 RAB11FIP3 GFER CDH2 FGR GSTA1 FKBP1B CRYM CRYAA SLC34A1 NCOR2 NFKBIE CBR3 MYBPH CDH10 SLC13A3 ISG20 ADAMTS1 PSRC1 PLCG2 ATP13A3 NETO2 STIL NANS HMCES MAPK11 EHBP1L1 GPX3 FXYD5 GBA3 INPP4B LAGE3 FSCN1 RABGAP1L BTG2 MAN1B1 CCL20 CYP39A1 FABP4 TOP2A NR4A1 ATF3 ICAM2 DPYS GCNT3 PBLD UTP14A PDZK1 DIO1 EZH2 PNMA2 APLNR DPEP1 RBP4 PCK2 SORD IGSF3 IL6R ARHGEF15 PCDH17 NOTCH3 PROCR CYP27B1 LRRC32 SRGAP2 TRPV2 QPCT KLF9 CD93 CASP4 ACADM ST13 UNC5B SLC27A2 FABP1 MAOA TMEM38B ETNPPL SFXN3 REN CYP3A7-CYP3A51P CSGALNACT1 KCNK5 H2AC18 F3 CDO1 VOPP1 MECOM NT5DC2 EFNB3 NFATC1 ZPR1 AFM PCDH12 NR4A2 POGLUT2 ALDH4A1 RHBDF2 XYLT1 CDC20 MICA

Column: 7283581.f1.xlsx-Suppl1-Unnamed_14
Genes (68): ADAM22 NAP1L2 MR1 RPS29 NFIL3 MAFF PCF11 DPP4 NUDT4 PLXNC1 POLD3 ZCCHC14 CLUL1 WLS KMO MAGEL2 KCNK1 PCLAF FGFR2 RPS11 NAV2 FAM107A PRDX4 PIGT DBP CTPS1 EHD3 NBPF10 PPP2R1B THEMIS2 OLFM4 NIPSNAP3B CLDN7 RNF6 BCL6 FSTL3 GSDME NCOA2 ALOX5AP CASP8AP2 IL18 SCPEP1 BANK1 EXOSC8 RGCC OMD RNFT2 MYO1C EGR1 TNFRSF10C RGS1 LTK MYO10 IER3 PTPRO OLR1 DUSP6 GATA6 TMEM165 GOLM1 E2F3 ARHGAP5 EDA ARSJ AHR CORO2B GSTM3 RASGRP3

Column: 7283581.f1.xlsx-Suppl1-Unnamed_17
Genes (1603): ATG14 CAND1 JMJD6 FHL1 SNRNP35 TP53BP2 DNAJB2 PAX8 CASR GSTM5 EVC PLLP SSB ATXN7 PCYOX1 FNDC3B RNF24 CST3 XRCC6 CAT IDS EIF2AK2 KATNA1 TUBB3 WDR43 HMGB1 SLC9D1 MYOF RGS12 INTS5 MTHFD1 SCFD1 SIPA1 CPNE1 EPS8L1 CYTH2 SARM1 SCP2 BAMBI NDUFS2 UBE2D2 CCN1 SPSB3 AGFG1 MAGOH PPP5C PPIF APOO SRSF4 TCF7L1 TRPC1 RNPEP HSPB1 SMPD2 NCOR1 THOC2 GMPR2 NDUFAF3 PNMA1 CAMK2N1 ACOX2 PKIA RPS27 VAMP5 DESI2 MAPRE1 CDV3 TOX4 DHRS9 POT1 GAS6 TAP2 ZNF45 SH3GL3 TMED10 CTSO GLT8D1 TCF12 CRIP2 FOXO4 ETS2 CEP170B NUP214 NEK2 PLPBP KIAA0040 KPNA3 EIF3B TJAP1 DLD TNPO3 SYNE1 NBR1 DBN1 CDC50A RAD17 HSD17B2 MAP4K3 GMDS ABL1 ZC3HAV1 TRA2B TFCP2 CHD4 EMC6 GYG1 IARS2 PIGZ AQP3 IRF6 LPAR2 YME1L1 MPC2 GABRA2 CHMP2B MRPL40 SCNN1A PSMD3 MYLIP NR3C1 YIPF3 CDC37 UBXN7 ZNF277 ILF3 FXR1 PEA15 UPF3A KDM6A ABCF2 RRAGC MTPAP DDX21 POP4 LAPTM4B PRKCD MAGED4 COLGALT2 GALK2 OBSL1 GNAI3 VIM CAST RBMS1 PGRMC1 GALNT2 SORL1 NELL1 CALU GRSF1 BABAM1 SOD1 MLX STARD5 NCOA1 VDAC1 PRKCSH ZNF512B NELFCD CALR STAU1 HPCAL1 MRPL16 BICD2 VDR M6PR THUMPD1 SUZ12 PAPSS2 RGP1 UBC SETD5 KIFAP3 MYH10 CDC42BPA TUSC3 DPAGT1 CXCL12 MAP9 HIPK2 PI4KB NNT UVRAG COPS6 FST LUZP1 SDHB SNX17 TMED9 SPCS2 KCNMA1 SLC9A1 P2RX4 ABHD6 CA11 KHDRBS1 SLC35D1 WIZ YLPM1 PIK3CA KAT6A ATP5ME AASDHPPT CPA4 RANBP2 ANP32A HMBOX1 RAB36 CHST3 RUSC1 ZMIZ2 STX2 PSMB8 PRRC2C CDC27 P4HA2 FIS1 SLC24A3 DMAC2L TRAM2 PBXIP1 PAFAH1B1 ZNF227 NCOA3 RAB15 HLA-C TRMT11 BTN3A2 ZC3H15 ZC3H7A NCAM1 STX16 CEP68 FOLH1 S100A8 COG7 MECR EPHA4 KLC2 PRPS1 PCGF2 VTI1B BTF3 FLII YIPF6 UBXN4 HNRNPM PDPK1 ATP6V1H MAPKAP1 SDHA UBE2B BTN2A1 CANX PPA1 ZMYND8 TRIM2 PCCB YWHAH CD47 MAPK7 GAR1 SFN PPP6C ERCC5 ARL2BP ST3GAL1 RNF114 UBE2W ZBTB1 UQCRC1 SAV1 PLAGL2 RXYLT1 AK6 CPS1 CACFD1 PFDN5 MAN1C1 PCNT MSRB2 COMMD10 HEG1 ZC3H14 MCFD2 APLP2 SNRPN KAT5 PTPRB MED21 SART3 ALG5 DSTYK EIF3E CTSD PVR PHKB SSRP1 PCBP1 PIR FYCO1 PCP4 MYCL CAPN7 ERGIC2 TRIM29 STIP1 POLR1G PARP4 PSMG1 TMCC1 RMND5A NDUFB8 ATOX1 ZNF444 MCUR1 GALNT14 AK5 SERPINB1 RPA1 ITGA8 FAIM CTDNEP1 CBR1 APBB2 MTMR2 POGZ RBFOX1 LSM14A NUP133 DSTN CMAS SLC25A6 HNRNPUL1 AP3B1 RSRC1 CD1C NAALADL1 ATP1B3 DHX9 PRR15L SCAP LOC728392 HIRA TECPR2 SETD2 AATF PGD RARA CTSL MRPL18 MYO1E DNAJB6 ZKSCAN1 ATP6V0E2 TIA1 PIBF1 DHX35 METAP2 NPM1 ATP11A TOMM20 DDX24 ASXL2 TSN HAGH KCND1 PDZD2 ARPC1A PSMC2 MAP1LC3B CHMP1A PLAT BCHE EIF4G1 SAP18 TMX1 MTDH ZNF23 TACC1 PSMD4 CHPF WIPI1 HIP1R RIMS3 RTN4 PTP4A2 BAG2 APPL2 PPP1R10 PDCD6 PPP2R1A DYNLRB1 PPIE FAM111A TSPAN2 METAP1 FNTA TFEB HES1 CCNG2 UBP1 ASPH SPIN1 NONO CD3E PARD3 SLC19A1 STUB1 BCL11A BANF1 MRPL58 ACSL1 HIVEP2 WASF1 FCHSD2 SERINC3 TMEM140 CRYZL1 CAP1 ATIC ATP2C1 UBR5 DUSP3 BLVRA GTF2H1 PHACTR2 FRMD4B EPM2AIP1 IQGAP1 HLA-G ACTR3 CTDSPL MIIP PAPOLA AOX1 MAFB HIBCH GLUD2 KIFBP NASP ERGIC3 GRIK2 MTX2 LARP4B ADAMDEC1 HIC2 TBL1X TGFA HEBP1 PRMT1 NDUFS3 TMEM230 DNAJC10 PPP3CC EPS15L1 TWSG1 RUNX1T1 LSS GET3 MYLK DAP3 ADH5 HEXA PPIG KLK6 GPD1 SH3BP4 IFI44L CUL2 NOP14 HNRNPR FOXM1 PQBP1 PDLIM2 ZBTB38 SH3GLB1 NEK7 AP1G1 ARFIP1 LSM4 CCDC51 ACLY ACO2 METTL2B EIF5B MPV17 SP100 CD151 GPRC5C HBS1L PNN SPAST MBP DENND2B RAB1B JUND JAM3 ATP6V1G1 BRD7 IL1B FZD1 MAP3K11 KPNA4 CDC123 TIMM23 PPIH DHX30 GNL3L CNN3 CHD9 LACTB2 ERP44 UROD PRKCQ NUDCD3 F5 C1QBP NSD2 SRSF7 SF1 SUN1 OXR1 POGLUT1 CPQ UTP3 QKI ACKR3 NUDT3 RBBP6 ALDH1A1 HMGN1 HMGCR RBM14 GABARAPL2 IRF2 CCT2 DDX50 NRIP1 LUC7L3 SMC3 RPL14 TFF3 MBNL2 SERPINE1 PCBD1 TELO2 CNOT2 TOP1 NUP88 MPHOSPH10 PTK2 ERBB3 CDH1 FAU ADGRG6 GPR137 ADGRL1 PRKG1 NAAA F2RL1 FZR1 ZMIZ1 PSMB4 PDE4A SARS2 TOX3 TRIM33 PPID CMTM6 PAK1 DVL2 EIF4E COL4A6 TTC9 ASCC2 OAZ1 SPEN DDX18 USP4 AUP1 BCLAF1 POR LDLRAP1 UGCG PAWR ACOT13 MRPS15 CPNE3 CUL1 LRRC42 BBX MBD3 ANKHD1 ZNF467 SDHC NUCKS1 CHMP1B CADPS2 PGLYRP4 AGPS ZNF24 CYBRD1 ASNS CD68 MINDY2 GTPBP2 ATP6V0A1 CD8A WDR1 DDOST DLC1 RANBP9 NCBP2 DGUOK IMP3 TDP2 FEM1C TCF25 KIF18B TPM2 MAPK9 ARL6IP5 APAF1 KIF3B PGM1 HSBP1 WSB1 GFPT2 CDC16 PDIA6 CBX6 HDC DVL1 NUDT9 GLRX3 EWSR1 HNRNPDL PGAP3 SLK SERGEF AMZ2 RBM47 DNAJC8 SRSF5 SNRPA1 ENPP2 AIFM1 RALBP1 EIF3A NRF1 FAM168A ACAD8 HSPA4 UBL3 IGFBP7 TMX2 CSNK1A1 TRAM1 TALDO1 NACA AIDA IGFBP2 PLPP3 GPR161 STK39 ZNF652 TFAP2C SPTLC2 SLC5A3 HBP1 PURA IGF2R NISCH SGCE TFCP2L1 FBXO38 UQCRB MAP4 RAPGEF3 CTNNA1 VAPB RSRC2 UBE2D1 STAT3 LIMCH1 TGOLN2 HDDC2 SNW1 TMED2 PELO BPTF BLMH STRN POLR2B BSG GOSR1 CRAT MSH6 GNAS KPNB1 UFD1 PHF1 ATF6B CD99 SELL SSBP2 HNRNPF INTS12 MRPS28 NBEA CDK10 PSMD10 RPF1 DYNC1LI2 HLA-F URI1 H2AX ATP5PD SKAP2 SLC25A11 CPD KRAS SCAF11 UBE2C COPS8 NKTR TRIM27 PRPSAP2 NACC2 POLR2A COMT CD84 RRAGA CD33 NOL12 PIAS1 UBAP2L PPFIA1 H2BC12L EIF2S3 RBL2 WDR41 GLRX RNF128 MAN2A2 R3HDM4 RPLP0 TARS1 TCTN3 VAMP3 GRAMD2B TMEM50A FKBP10 USP39 PSMB7 BTN3A3 SEMA4A RPS6KA2 TDRD7 MPDU1 ECHDC2 NOSIP STT3A FAM193B ADGRA3 ATP6V1C1 TARDBP KIDINS220 CCNB1IP1 PIN1 ROCK1 FLNA UBA2 ELF1 EGFR HMG20B TAOK3 GPX7 PSMC3 RAN COX11 NBN EEF2KMT PSMD1 SWAP70 LAMP3 HCCS CHD3 HADHA DNAJC1 PSMB6 CREM DLG3 RBM15 CNTNAP1 RMND1 ATP6V1D SNTB2 KLHDC4 XRCC5 P4HB XPOT RAD51D COX5B CEP170 TTK DNAJC12 LPCAT3 COMMD4 CRYBG3 CD69 LIG4 PWP1 OSER1 TTC13 SDF4 SLC25A4 RAP1GAP ZNF35 GNA11 NEU1 KLF13 MBD4 PLEKHO1 CD200 MAN2C1 IGF1R PVRIG INSIG2 NPR1 AKIRIN1 ARNT2 ODC1 JOSD1 PRP4K ERLIN2 FOXO3 UPK1B FAM193A SEC11A ATP8B1 AP3D1 HSPH1 IFT20 YY1 GALNS NFAT5 MACF1 ST6GAL1 CPT2 TCF7L2 JUN MTF2 CAPRIN1 PTPRF CIRSR POLR3K SEC62 MDC1 NOL3 GRK5 SUPT3H UGDH LIMS1 CNOT4 RCC1L MTCH2 PCMT1 RBM5 GNB1 PRMT5 TPST2 SH3GL2 ATP6V1B2 STAG2 MZF1 CLCN3 MTCL1 ZNF207 HLA-DOB PPM1G ATP6AP2 TM2D1 ATP1B1 ARMCX3 EPCAM ITPR1 PSMD12 CRK RIT1 RRAS2 RIN2 ZC2HC1A CDC25B SERTAD2 GAPDH FGFR3 CCT6A MINK1 MYCBP2 RAB5A DLST SERINC1 POFUT1 ARL6IP1 DUSP22 APP VPS33B QPRT IL6ST OAS1 MCM7 RETSAT STAT5A ACP1 FOCAD PRR5 PPP1R2 PKN2 ENSA ZNF692 ATF5 USF2 FEN1 PLEKHB2 TMEM8B MTUS1 ATP9B CDK12 PIGC TGFBR2 SPAG9 WTAP EIF3D TBL1XR1 TBC1D22A PSD3 BECN1 DENND10 AKR7A2 PLOD2 ID1 PHTF1 MRS2 NCK1 ARHGEF3 SRRM2 GATAD2A TSPAN3 ZBTB20 TSPAN31 USO1 SRRM1 MED7 GGCT G3BP2 TRAK2 ICMT AKAP8L CBFB SRSF1 MOAP1 MED13 NGRN NAA35 MAST2 EDEM3 QDPR RBM8A MED6 SCRN1 MDH1 ACSL3 SPTLC1 MED16 PLXDC2 RNF19A ESR1 TNPO1 ARF4 TMEM204 ERMP1 REEP5 SIDT2 RAP1GDS1 PLCL2 THAP12 WNT6 GDE1 GOLGA2 STC1 SETX DNPH1 LRRFIP1 ATF2 HNRNPH1 BMPR2 CYLD KMT5B HMGA2 ZEB2 ALCAM CNOT8 WAC SLC25A1 CTBP2 CSGALNACT2 DNAJA1 SPAG7 NDUFV2 MRPL13 RNASEH1 PSMA1 AIP DENND1C TIE1 CBX7 H2AZ1 LMBRD1 NEK1 OPA1 MS4A1 SNRPB LPP GADD45A EIF1AX CEBPB MYO1B PINK1 PRKCZ EXOSC7 SF3A2 LIN7C ABHD17A SEPTIN10 KCNA5 DHRS7B MIER2 FCGBP TXNRD1 TAF15 UBE2L3 SIN3B TGFB3 HLA-B SRP72 FTL TBX21 ALG13 SP3 ZFAND3 PRPF4 ESF1 SPATA2L AHSA1 HNRNPAB NRGN RYK SFT2D2 INPP5K IFNGR1 HMGXB4 PPFIBP1 ITFG1 RNF146 MSANTD2 DNAJC16 RRBP1 SMAD5 TRIM44 SF3B4 G3BP1 LITAF EPS8L2 FOXO1 MSH2 FDFT1 VPS35 PTGER3 ADORA3 TOP3A VEZF1 UBA52 TNFAIP6 PON2 ADAP1 UMPS NMD3 FOXN3 NF2 MRPL39 ASF1A CLIC4 DHX15 CHERP CPT1A PRPF31 KIAA0930 PSMA3 GAS2L1 CARS1 CFLAR ORAI3 SMYD2 POLI ASAP3 FUS PYROXD1 VAMP8 CTBP1 YBX1 LMNA PRKAG1 MEPCE DUT HLA-DRA RNF187 SNCA ATXN10 RAB31 PRMT2 PDPN CLTA PLBD1 CREBL2 MAGT1 SMG7 MRPL34 RNPEPL1 TRIM8 ZNF3 CTNNBL1 RBM25 RO60 SMAD3 ZER1 ZNF44 HSP90AB1 CAP2 SLC25A32 SELENOT SKIC3 SMAD1 DHRS7 TPT1 CLCNKA ACYP2 MGRN1 SERPING1 MAP3K9 MACROH2A1 LTB4R PBX1 WFS1 UBAP2 BCL2L2 SQLE ZDHHC4 GALC TSPAN5 SELENOW KRIT1 MAGED2 IFT27 TOR1A MLEC SDC2 PSD4 PTPN12 CCNT2 GLOD4 PUM1 BRD1 ERBB2 COG5 EI24 KLHL20 CHI3L2 ECHDC1 RABEP1 PDE8A MYO6 ZC3H4 GHITM CYB5R1 BMP2 RTCA SUMO1 OSTF1 CCNI ZNF302 DPF2 SLC25A28 WASHC3 SLC12A1 RBPMS DEPTOR SIRT1 KATNB1 SLC68A1 UBE4B BAG1 RABGAP1 NES AK2 CNPY2 NUDC ANXA11 ZNF671 PRNP DDAH1 KPNA6 ZNF106 PSMA7 TAF9B MAT1A SMAD2 AKAP13 DENND1B ADAMTS5 EPB41L1 PSEN2 CAPZB KRR1 IL10RB SATB2 CARD10 TASP1 MNAT1 CHMP5 PRSS16 PSMD13 SULF1 RAD21 MRFAP1L1 RNF14 HIF3A WBP4 IK RBFOX2 IL2RA MORF4L1 LAMTOR3 GAPVD1 SRD5A1 SRPK2 CEP350 TIAL1 ARL1 ARL5A BTN2A2 PPP2R5E RPN2 NAA15 RYBP PSMA2 DIP2C TUSC2 EVL MIEF1 CD59 TXNL4B WNT3 SERBP1 KIF5B JAK2 SLC7A5 SPCS3 UFSP2 GFOD1 DNAJC7 EPRS1 TTC3 CANT1 ATRX TIMP3 MIA3 PAIP1 RRAGB ADGRF5 PEX2 ABCD4 DCAF6 DDX41 ZNF451 VPS9D1 RAC1 PACS2 HDLBP EHD2 FPGS SMARCA4 CDKN2AIP SDC3 PRKAR1A WARS1 ATXN2 RABL6 TICAM1 SUPT6H KCNJ16 HNRNPK CEP57 BPNT2 PLEKHA1 NGDN ITM2A ARFGEF1 KIF5C TRIP12 STX4 VGLL4 GPS1 STX11 PRPF40A ACAA2 CCN2 HSPE1-MOB4 IGLL5 CAVIN1 CA12 BBS4 USP1 H2BC5 ASMTL TRRAP KARS1 ZNF281 ETFDH SECISBP2L ILF2 IDUA MCF2L SEC63 FBXW7 SLC2A1 XAF1 NPM3 TBC1D9B DDX17 TAF5 RRAS CLIP4 RABGGTB SUSD4 TRIP4 CNOT7 TMEM87A VCL PRPF18 ZNF12 IDH3G DARS1 PSMF1 KPNA1 FARSA ABCD3 SELP MBOAT7 SLC6A8 NFE2L2 LAMB1 MOCS2 KIF2C MAPKAPK5 UBE3A OSBPL8 CNPPD1 SLC26A2 B4GALT4 PIK3C2A FGFR4 PDIA3 CAD MPHOSPH8 SNX4 SLC25A20 GDI2 PSMA4 FASTKD5 BAD SRSF10 PARL SLC35D2 SH3BGRL NFIC C1RL ANKRD11 GLCE FBXO46 BSPRY CUEDC2 ADD1 PSMD11 AHCYL1 WDR6 FNBP1 ZNF148 PDAP1 P4HTM ENTPD3 CERT1 TBXAS1 TPR AP1S2 CALD1 NFATC2IP TRIP13 LMO2 ACOX1 BRD2 VDAC2 HNRNPD EPB41L3 GPATCH8 KLF12 NAA60 ABI1 RC3H2 KCTD9 DNM1L WDR59 NSFL1C BHLHE40 ANAPC5 COX7A1 URB1 FBXW11 PALM2AKAP2 GGA1 DENND4C COQ9 CAMTA2 PTPN11 CYB561D2 CCL11 CHMP2A NPEPPS GPKOW WIPI2 GALNT7 ACOX3 RRP1B FGD1 GNS USP33 NFATC4 MMP15 LAP3 UGP2 MAP4K1 CD46 KDM2A SRSF3 SGCB ATG12 PIGF SNAPC3 ZNF22 PITPNB VDAC3 SART1 TXN PLS1 FDX1 PAPPA GPS2 DNAJB4 LY75 ADM RAB2A CRYL1 NPR3 ESD CRIPT SDC1 PNPO RETREG2 GPC4 HABP2 ERBB4 HNRNPC FGF2 CDK11A DSP PPP1R7 INSR CPM PLPP1 NR1D2 EMX2 YWHAB CDH16 DCTD NOAZFP TRAPPC3 SEPTIN2 NDUFS1 ACOT1 NDUFB7 ACYP1 SCGN SPTBN1 CDK19 RAI2 FEZ2 POLR2E SEC23B KLRB1 HNRNPA2B1 RTN2 TAGLN2 FBXW2 ENPP4 FLT1 CDC42BPB VAT1 SSBP1 EIF3C CTSB PIH1D1 GGA2 UBE2J1 GALNT10 STK32B PRPF19 SON PMEPA1 GLG1 TNIK RAB3GAP1 LAMP2 UBE2M NDUFS7 COX6A2 ZNF654 MLF1 DEGS1 CCZ1 GPR153 MRPL9 TNIP1 IMPA2 TOB2 LRRN2 MRM3 ZBTB18 RIOK3 PGGHG IL2RG BTG1 ATP5F1B FLNC SMARCA1 ATP1A2 CDA MAP2K2 CYB5B ENO1 GMIP DPP8 TTF1 USP47 ZNF672 IVNS1ABP ATM COL4A4 TDRD12 AGPAT1 COBLL1 SMC1A GRHPR MED1 MGAT4B NR2F2 EIF2S2 MRTFB FKBP2 TRIM21 ARIH2 BPHL HLA-E ATG9A MATK ZMYND11 TRIM37 PPARG KLF6 CCT7 U2AF1 WASHC4 ANKMY2 GALNT11 DPY19L1 AKAP7 TESK2 COPE GPNMB TRIB1 DVL3 ARPP19 PHB1
